Paper: PMC4759233
Source: Rummagene, which extracts columns of genes from supplementary tables. Genes are given as human symbols even where the study used another organism, and not in the table's order.

Column: 251_2015_892_MOESM3_ESM.docx-0-Table_S3_Polymorphic_positions_in_TLR1_TLR2_TLR3_TLR6_TLR7_and_TLR8_in_wild_boars_and_domestic_pigs; 251_2015_892_MOESM1_ESM.docx-0-Gene
Caption: of 136 SNPs were identified within the TLR sequences encoding the ectodomain (Supplementary Table **S3**)  Polymorphic positions in TLR1, TLR2, TLR3, TLR6, TLR7, and TLR8 in wild boars and domestic pigs (DOCX 19 kb)
Genes (6): TLR1 TLR2 TLR3 TLR6 TLR7 TLR8
